Paper: PMC13802386
Gene lists read by software from the paper's tables and supplementary files (Rummagene). Names were converted to human gene symbols, whatever the organism studied; row order is not kept.

Column: v1.xml-Table_2-Protein
Genes (9): SERPINA3, CP, APOA1, AFM, APOM, GFAP, HPX, NPTX2, PON1
